Paper: PMC3689054
Gene lists read by software from the paper's tables and supplementary files (Rummagene). Names were converted to human gene symbols, whatever the organism studied; row order is not kept.

Column: 1741-7015-11-151.nxml--Unnamed_0
Caption: cancer sequencing study to be published is that of the Cancer Genome Atlas Network [2**1**]  Most frequently mutated breast cancer genesGene mutationPIK3CATP53GATA3MAP3K1MLL3CDH1
Genes (6): CDH1 GATA3 KMT2C MAP3K1 PIK3CA TP53
